Paper: PMC6528454
Gene lists read by software from the paper's tables and supplementary files (Rummagene). Names were converted to human gene symbols, whatever the organism studied; row order is not kept.

Column: cbm-16-1-38.nxml--Genes
Caption: **Table 1**  Primer sequencesGSK-3βH60Rae1NOX1NOX2NOX3NOX4eIF2bCCND1NFAT1NKG2D
Genes (7): CCND1, CYBB, KLRK1, NFATC2, NOX1, NOX3, NOX4
